Gene lists read by software from the paper's tables and supplementary files (Rummagene). Names were converted to human gene symbols, whatever the organism studied; row order is not kept.

Genes (23): PIK3CA CTNNB1 TP53 TCF7L2 FBXW7 HLA-B MAP2K4 CDC27 SOX9 NRAS AXIN2 SMAD2 ARID1A MSH6 ARID2 APC B2M BRAF KRAS ACVR1B PTEN SMAD4 ERBB2
Column: thnov11p2201s2.xlsx-Table_S4-Table_S4_Identification_of_significantly_mutated_genes_in_colon_cancer
Caption: Supplementary tables  Click here for additional data file

Genes (468): GCH1 FAR1 DR1 GLMN FECH VSTM2L TICAM2 RTP3 ROCK1 HSPA1L YWHAH SLC25A40 TRIB2 SRP72 TVP23B IFIH1 USP11 DTX3L KNL1 PLA2G4F RAB27B TMEM126A NCEH1 OR10H2 IL34 SNRNP27 CPNE7 ELOVL6 ASAP2 SETD7 UQCRH TMEM176A AP3S1 USP48 POU5F1B ANP32E ARHGAP12 PILRA TMEM64 ARFRP1 DDX27 EIF5A2 RBP2 PPP1R12A CALM1 SLC39A5 BRSK1 TIGD2 RAB8B ARHGEF11 GNPNAT1 PMEPA1 LEO1 XPNPEP2 BTBD10 VAPA RASGRP1 LMNB2 GRAMD1A NUP54 TLR8 FCGR3B MUC20 CCL4 RBX1 SCYL2 BIRC3 MIS12 AFG2A JKAMP PRSS54 FUT8 PRRG4 CCSAP INPP5J HNRNPH1 TSNARE1 CTSL COQ3 PLAGL2 SLAIN1 BLOC1S2 SELENOT GMEB2 TMEM176B SRD5A2 LPIN1 CEP68 FBXO33 MEGF8 GFM2 CACNG4 TMED7 TMEM263 MEX3A CUX1 STRN3 PHYHIPL RFX7 ATP5F1A TMOD3 IFIT5 SYT7 CEL ZCCHC2 GDPD5 ADGRG1 MRFAP1 GRPEL2 TNFSF13B RECQL5 CRTC1 ZFTA EPX IBTK GGT7 NAPG IMPACT PARP9 IER3IP1 SRBD1 SGMS1 GPR153 AIDA RGS10 C16orf54 CLEC4A VEZT WDR41 SLIRP DYNLRB1 CD163 HAUS3 TYRO3 PIWIL2 CHST10 RALY SMTNL2 PACRGL WNT11 PIP4K2B CHAC2 ESPN TRIM69 RALBP1 ACVR1B MCUB CAPS MITD1 TYW3 ENTPD7 DENND4A PACSIN3 IFI16 ARK2N NES RER1 SHH APBB1 ACKR4 KRT23 SLK DHX15 PPIL4 PPP2R5E IL15 WDR44 CCL18 COQ10B NDEL1 ARHGAP29 TRPC3 MRPL35 PGPEP1 RCOR1 TC2N SAMD9 TMX1 STIM2 ANAPC10 STRA6 CHSY1 DCK ZBTB7B IFIT3 CFAP410 SLC71A2 LMO4 ANKRD33B CYP27A1 DDX20 SERPINA10 ASPSCR1 PTS ASCL2 BAZ1A AIMP1 NLRC5 KLHL28 IFI44 NKAIN1 PIAS2 TMEM165 MAVS EMID1 SWAP70 FPR3 NUMA1 ZBTB11 PTK7 CNGB3 MFAP1 ZGPAT CXXC4 EIF6 GEMIN2 NUP50 SRL SVIP FAM13B SLC5A6 FCER1G NUS1 FHDC1 SAMD9L FOSL1 SRRM1 CDC73 IGF2BP3 ASAH2B TASOR2 ARFGAP3 FAM221A TAP2 L3MBTL1 MICB POGLUT3 RDH12 GRSF1 POU5F1 GSKIP ZNG1A CD86 NOL4L MEIS2 ESYT2 CAND1 SMCHD1 ANO9 DYNLT1 TIMM21 TNFRSF13B OVOL1 DNASE1 ADGRG6 CLEC7A CYP2A6 AGT TRMO NEDD1 CES1 DNAJC1 PFKFB3 TBC1D15 KCNJ5 NRBF2 IFI6 TTBK1 KCTD9 GNAI3 SOX15 CTDSPL2 PLA2G12B JAK2 MYOG CA6 PDE6A SLC1A7 USP1 CHUK ZNF703 MORN1 HIF1A TSPO PRPF39 KIF12 SAP30 NMI PIK3AP1 UBE2K ACR VNN1 TNFRSF14 GBP2 SLC13A2 EIF2AK4 RELL1 LRP1 SRP19 NOTUM CNIH1 PSMD6 VIL1 COQ2 TIFA EGFL8 BBC3 PGM2 CUL2 GH2 TSPAN6 C3orf18 MVB12B SLC38A6 CCDC117 LY6G6D ADAMTS10 SAMSN1 TNFAIP8 FCGR2C CBR3 ZNF793 C1orf174 ELF3 HPF1 RTCA WHAMM STK17A NGF NPPA UBA5 ERGIC3 DDAH2 GUCA2A IKBIP IGSF6 PRPF6 IHH NCKAP5 ADAMTSL2 ASXL1 TRAPPC6B HSF2BP VENTX ZNF143 TRIM59 MAP3K5 AGPAT3 CHIC2 SAV1 RTRAF SSTR4 TMEM9 MYRIP VRK1 INSIG2 LAP3 MED17 KCNK1 TFAP2A SLC38A3 ZDHHC9 DOCK8 RBBP8 NEUROD6 SLC39A6 TMED8 INHBB SLC2A12 BCAM SH2B3 IL1R2 OSTF1 NIPAL2 B3GNT8 POFUT1 NCK2 C2orf69 NKD1 ACTR6 ZNF639 DENND6A MAP2K1 ZNF184 LYSMD2 TAF13 RNF169 CEP170 GHDC SAMHD1 RNF14 TMEM63C CXCR4 SPRED1 ZNF438 IDH3A LYZ ARL1 FCGR3A ALOX15 BABAM2 FERRY3 EDEM1 LIMS1 ZNF853 RNF138 KDELR3 SEC24D LTK NUCB2 TMEM134 LYPD4 MRPS18C SRP54 MYEF2 GON7 SLC31A2 DMXL2 TLE2 ANKRD12 ESCO1 HMGA2 CCDC184 RNF4 PKN2 NUTM2B IFI44L LACTB SLC29A4 SMNDC1 DUSP10 AHR CFAP418 SHROOM4 CEP97 PPP1R8 MNDA SERPINB1 MLXIPL SEC14L4 F10 BCAS3 RAB12 BMP3 CSTPP1 ING2 OSTC SLC18B1 HSD11B1L ATP1B2 AP4E1 PHYH FOXO4 CMPK2 IVNS1ABP SLC35H1 SLC9A6 OLR1 DBR1 ETNK2 CPSF2 NFE2L1 GPD2 SLC1A1 GTF2A2 SPTY2D1 TFEC UBA6
Column: thnov11p2201s2.xlsx-Table_S5-Unnamed_6
Caption: Supplementary tables  Click here for additional data file

Paper: PMC7797678
